Gene lists read by software from the paper's tables and supplementary files (Rummagene). Names were converted to human gene symbols, whatever the organism studied; row order is not kept.

Genes (22): BRWD1 DNMT3L ATG5 FIGLA DICER1 DMAP1 GAS6 FMN2 FANCM DNMT3A CTCF HIRA BCAS2 ESR2 BNC1 EZH2 HFM1 AGO2 DPPA3 GJA4 DNMT1 GCLM
Column: 13148_2026_2160_MOESM1_ESM.pdf-0-Genes_included_in

Genes (22): RNF2 TP73 PMS2 REC114 SOX2 TRIM28 RING1 SLBP SYCP2 SMARCA4 PIK3R1 UCHL1 TCL1A TLE6 TET3 RAD21 RLIM SEBOX STAG3 TRIM24 UBE2A SYCE1
Column: 13148_2026_2160_MOESM1_ESM.pdf-0-Genes_included_in_IR

Genes (12): NOBOX MEIOB KHDC3L NLRP5 KPNA6 OOEP NLRP2 MCM9 NLRP7 HSF2BP MSH4 PDK1
Column: 13148_2026_2160_MOESM1_ESM.pdf-1-Unnamed_0

Genes (10): NLRP4 KMT2D PADI6 NPM2 MEI1 NLRP7 HSF1 MSH5 MCM8 KDM1B
Column: 13148_2026_2160_MOESM1_ESM.pdf-1-Genes_included_in

Genes (16): ZNF182 ZNF649 ZNF695 ZNF263 ZNF445 ZNF479 ZAR1 ZNF519 ZNF793 ZNF202 ZFP57 ZBED3 YY1 ZNF28 ZNF557 ZNF675
Column: 13148_2026_2160_MOESM1_ESM.pdf-1-Unnamed_1

Genes (11): ZNF468 ZNF257 ZNF273 ZFP69B ZNF506 ZNF90 ZNF2 ZFP36L2 ZNF75D ZNF30 ZNF534
Column: 13148_2026_2160_MOESM1_ESM.pdf-1-Gene_type_1

Paper: PMC13644107
